Paper: PMC2528153
Gene lists read by software from the paper's tables and supplementary files (Rummagene). Names were converted to human gene symbols, whatever the organism studied; row order is not kept.

Column: 6604546x2.xls-Tabella-2Mar07-Unnamed_1; 6604546x2.xls-Tabella_DOWN-Symbol; 6604546x1.xls-Tabella_DOWN-Symbol
Caption: Click here for additional data file
Genes (354): SLC24A3 TRIM23 RASSF8 ITPR2 PDLIM5 MYL9 TGFB1I1 ALDH1A1 ADGRA2 CTSK ST6GAL2 OSBPL1A PRDM1 AKT3 NAP1L5 ACTG2 PTBP2 AR IGF1 EFEMP1 TMEM200A ATF3 NAP1L3 ZBTB20 CALD1 SRSF11 NR4A1 RERG HSD17B6 MXRA8 MME DUSP1 PPP1R3C TNS2 NPR2 GNG11 RECK ATP1B3 CIRBP DCHS1 ZNF25 ZBTB46 TSPYL2 LIFR NR3C1 TWIST2 SERPINF1 SLC25A27 ITM2A C1QTNF7 PRKAR1A TBC1D2B TACC1 SPARCL1 IL6ST FRMD6 DTWD1 RGS2 IRAG1 TSPYL5 STARD13 NRP1 CTSF KCTD12 C14orf132 IRS2 LEPR MAP3K20 ISLR PIP4P2 WNT2 LRP1 RASA4 COL6A2 COL1A2 BPTF SCUBE2 CDH11 PMP22 TAGLN TAGAP TXNIP SOCS2 GJC1 ZNF280D FKBP7 RUNX1T1 FOS SENP7 FXYD6 LONRF2 FAM162B ZFYVE16 MITF CCN1 MEF2C N4BP2L2 PDK4 ST6GALNAC3 MSRB3 MEIS1 TSHZ3 REV3L PPP2R2C GASK1B EDNRB TNS1 SNRPN CLEC2B AOPEP TMEM204 CD248 TMEM35A NDRG2 OLFML3 REEP1 PLEKHH2 TGFBR3 ERAP1 RUFY3 PDGFD KLF9 HNMT SNCA FOXP1 RBM24 CA11 SLC8A1 DPYD OLFML2A RNF20 DENND2A CCDC39 THBS1 PSTK TGM2 EPDR1 GHR PLSCR4 WFDC1 KCNMA1 NAP1L2 JUNB NBL1 ECPAS CCND2 PARVA CLK4 CXCL12 PRLR TPM2 CDKN1C GREB1 DORIP1 SRPX MBNL1 HERPUD2 CAVIN3 ARMCX1 CEP126 ZNF521 SLC2A13 SYNPO2 TCEAL1 CHST11 BACH2 NR1D2 RAMP1 TRPC1 CCDC80 IGFBP6 PEG3 GASK1A CCDC50 MCOLN3 ENPP1 ANTXR2 MEIS2 USP31 KLHDC1 PTCH1 KLF2 TDRD6 GARNL3 RNASE4 MICU3 PTGER3 GLIPR1 NEXN ZBTB38 TCEAL7 RERE CLIC2 WNT5A NFATC4 NMT2 TLE4 PRICKLE1 CYP1B1 PDS5B PLAT DIXDC1 AQP1 SPART SELENOM CALCOCO2 FLRT2 GLT8D2 GPRASP1 NR4A2 EZH1 PPP1R12B SNCAIP SNED1 MMRN2 NPHP3 MYLK MAF JAM3 COL6A1 SORBS1 KPNA5 PRKCA CGNL1 FOXO1 LDB2 TIMP3 NEDD4 FOSL2 TUT4 ATXN1 SNAI2 NDP SFRP4 MTMR3 SPON2 PCDHB16 LHFPL6 ZCCHC24 OGT EFS CELF6 MED13L ACTA2 PDZRN3 CRISPLD2 ZNF331 NID1 RPL41 PCDH18 N4BP2L1 IGFBP4 SFRP1 SETBP1 PROS1 WDR33 MAGEH1 EVA1C RFTN1 MYO9A PRUNE2 EDNRA ECM2 MOB3B PMEPA1 BCL2 RBMS3 GSN SMPDL3A CYBRD1 DCN VGLL3 FBXL7 PBX1 HOXD10 ENPEP EGR3 EPB41 PDE8B KDR STAT5B GULP1 NR2F2 TMOD1 FNBP1 SERP2 PDE5A CNTN1 CAV1 ZEB2 ADAMTS5 PLXDC1 GEM COL3A1 GAS1 SMTN NR3C2 LAMA2 PWWP3B JUN UST BNC2 SYTL4 SNRK CUX1 GPRASP2 DST BTG2 SMOC2 ANK2 RAB8B MRGPRF DYNC2LI1 NID2 MATN2 SNX1 PDGFRA LAMA4 WWOX ABI3BP ZNF483 TBX3 H3-3B TPM4 DZIP1 EGR1 STON1 MYCT1 C1S ZNF532 FBN1 COL5A1 PLCE1 CACNA1D MOXD1 FGF13 DAB2 ZC3H6 PDGFRB IRS1 PRICKLE2 RHOJ PAPLN ENPP2 HTR2B AKNA FAM13C ASPN KRR1 BTG1 KANK2 KLHL13 FHL1 PLAGL1

Column: 6604546x2.xls-Tabella_UP-Symbol; 6604546x1.xls-Tabella-2Mar07-Unnamed_1; 6604546x1.xls-Tabella_UP-Symbol
Caption: Click here for additional data file
Genes (284): ELF3 FCGR2A SGO2 UBE2S PGD CENPU SIX4 DSP TPK1 BNIP3 DTL IFI27 RDH10 ESRP1 GNAS NSD2 PROM2 CENPW HMGB3 SLC39A11 CSTB CENPN CKS2 FEN1 KRTCAP3 SOX9 MMP9 ESRRG STAT1 HMGA2 PGK1 SLC26A2 H4C8 C1QB TUBB2B GPI KRT18 SKAP2 NUSAP1 MX1 NCALD SFN PSAT1 RACGAP1 NDC1 CD163 CXCL10 SCNN1A OCIAD2 GALNT3 TNFAIP6 FAM110C TDRKH OAS3 DIAPH3 MAP2 GINS1 IGL LILRB1 KLHL14 SULF1 KPNA2 SERPINB1 ITGB2 CCNB1 E2F3 FANCI ORC6 PDK1 ECT2 SPINT1 DDIT4L MAL2 MYCN GMDS SLC25A33 SYAP1 UCHL1 LMNB1 SHCBP1 S100A10 ABRACL EIF4EBP1 ENAM FAM199X SPAG5 F11R FZD8 ZWINT SPP1 TSPAN1 CDC42SE1 MREG CLDN3 SORT1 LRP8 TALDO1 EIF5A KRT7 SQLE ERO1A KLF5 CENPF PPIF PCCB ADM EPB41L4B TIMELESS PRAME ISG15 STC1 PCDH7 GCH1 SYNCRIP CDK16 TCAIM SEMA3F ARPC5L NEDD4L OCLN BST2 DHTKD1 ERBB3 DEPTOR BCAT1 MCM2 SAMHD1 MAD2L1 CXADR E2F5 ATP6V0E2 ELOVL6 CCNE2 PCGF5 TYMS SLC39A4 TNFSF13B MARVELD2 MFHAS1 PIK3R3 PRC1 ADGRG1 HELLS PHGDH ANOS1 CTSC LRP4 HOXB9 PDXK PRSS8 DSC2 CTSV MAP7 IDH1 CBS SOD2 HSPA4L HTATIP2 GDA KRT8 TMPRSS3 STAU2 SLC31A1 VAV3 SMC4 CBX5 BSPRY F2RL1 PHLDA1 ANP32E HGD TBC1D7 GPC4 IFI30 JPT1 SERPINA1 SLC38A1 TPD52 FOLH1 LYN GRHL2 CTHRC1 ENO1 HAPLN3 AP1S2 TAGLN2 SELENOI H1-2 CALML4 GGH CXCL1 STIL XPR1 FASN PHLDA2 SACK1H SCD PDIA4 UCP2 TGFA TSPAN13 CYP4X1 KCTD1 TRIP13 ACOT7 NQO1 CD24 LRATD1 SBSPON GGCX TKT FOXC1 BAIAP2L1 MGAT4A IDH2 COXFA4L2 MYO5B LDHA VAMP8 PSMB4 CENPK CPD RPS11 OAS1 PAX8 DSG2 BZW2 EPCAM CARMIL1 GCNT2 VTCN1 CD47 ALOX5AP S100A11 CDH1 TRIB3 CENPL PCLAF RAB3IP BRI3BP PLS1 MAP2K6 MTHFD2 IL1R2 MYO6 MTCH2 QSOX1 TM7SF2 UHRF1 APOBEC3B NFE2L3 GDF15 CHMP4C ENAH HMGA1 LRRC1 FANCD2 RAD51AP1 IRAK1 TACSTD2 HOMER2 FOXQ1 CHD7 HILPDA OAS2 TFF3 PROSER2 PKM CKAP2 RAB11FIP1 ACSL3 ATAD2 CHEK1 GRHL1 AKR1C1 DHCR24 H2AZ2 MUC1 HEY1 SEC14L1 CSTA TFRC GCLM RAB25
